Source: Rummagene, which extracts columns of genes from supplementary tables. Genes are given as human symbols even where the study used another organism, and not in the table's order.

Genes (574): CCR2 TFR2 FIBP IL17REL LPP FCGR2A USP1 HOXA13 FUT2 PRKCB MAP3K8 MTX1 BRAP SH2D4B SLC16A10 LYRM7 SLCO6A1 TTPAL ASXL1 KRTCAP3 CCR6 CCL21 ARFRP1 EIF3CL KCNK4 RFTN2 NOTCH2 NFKB1 FOSL2 ZNF831 UTP25 DOK6 FERMT3 RUSC1 THEMIS LY6G6D ZC3H7B NCOA5 GALC ERP29 GPR65 STMN3 SH2B3 TSPAN14 BTNL2 AMZ1 SLC2A4RG HGFAC RUFY4 LPXN MAML2 IMPG2 CLIC1 NRBP1 AUH ARPC2 TRMT112 RMI2 NOTCH4 PIM3 MMEL1 CSNK2B IRF6 HLA-DQB1 CPEB4 RPS6KB1 YDJC EPHB4 CCDC116 DDAH2 SLAIN2 CHCHD1 SLC60A2 SKIC2 LACC1 NCF4 SPMIP7 PUSL1 ZPBP HDAC7 EZH2 NDUFAF1 LRRC3C PRM1 OR5B12 PF4 LY75 AAMP GRID2IP SBSPON PLA2G4A DLD CUL1 CCRL2 POFUT4 CXCL5 GSDMB NOD2 HLA-DRA ALDH2 PRXL2B GPSM3 BACH2 IL3 MUS81 IL12B SYNPO KIF11 LSM2 CNTF VARS1 NFKBIL1 SLC2A13 CDSN UQCR10 SENP7 HOXA10 RPL3 C6orf47 ZBTB12 SLC68A1 SACK1C WBP4 ACAD10 PPM1G TSBP1 ETS1 FADS1 ADO IFNGR2 MICB NFATC1 HINT1 HLA-B MOB4 SMURF1 ORMDL3 CUL2 IL23R ITGA4 SFMBT1 ACAP3 SP140 MTMR3 HLA-DQB2 GAL3ST2 KIF21B EFCAB8 ITLN2 SMIM3 PLA2R1 VAMP3 CSF2 IFT172 HOXA9 WNT2 SNX32 EPHX4 CDKAL1 VEGFB SDF2L1 IRF5 DENND1B ZBTB38 FADS2 PUS10 PTPRK SAPCD1 KBTBD6 HLA-DRB1 GNB2 CXCR1 PBX2 TCF19 FERMT1 TNFSF8 GPR35 NPIPB7 CDH3 ZFP36L2 BLTP1 DXO PNMA8B ATP6V0A1 ADA EDEM2 STAT5A IDE LSM14A HOXA2 CCR5 UBE2L3 CCDC85B IKZF3 CEP43 HSPA1B CCL2 CALHM6 MSH5 PSORS1C1 TOB2 ADAD1 RPAP2 TRPT1 COMMD7 RBX1 ASCC2 REV3L HOXA3 SLC43A3 ATF6B AKAP11 RNASET2 IPMK USP36 SKAP2 PPP5C RPS14 STAT5B MRPL20 LY6G6C LAMB1 C6orf15 SLC22A4 NR5A2 ESRRA LRRK2 TAB2 PLCB3 SLC26A3 SLC44A4 NDFIP1 CYTH1 BORCS5 LSP1 SLC19A2 SPRED2 BAD SLAMF8 NAA25 HOXA6 ITLN1 DNAJB4 SLC34A1 TPPP GPR183 STIP1 SELP RTEL1 CALM3 PSORS1C2 SCNN1D DGKE CFL1 NXPE1 ICAM1 CCDC181 PRRC2A CDH13 MYRF AGER EVI5 SPATA31F1 DAGLB SSR2 ZMIZ1 PER3 SEC24C CAMK2G SLC12A9 GPR137 CDC42SE2 GLYAT TUBD1 MCCD1 CAVIN1 HLA-DRB5 ZPBP2 PLAU HOXA7 PKIG PTPN2 PTK2B ADCY7 RTF1 MPIG6B CD28 LITAF RAPGEF6 APOBR MUC1 UBAC2 ZFP91 FYN MAPKAPK5 CPTP NEU1 GPX4 AGPAT1 SMAD3 FOS STAT3 GFI1 SBNO2 F5 LY6G6F CHADL EIF6 SYNGR1 RXFP4 CCR3 ERGIC1 RPS6KA4 MAPRE1 GNA12 TYK2 HOXA4 FEN1 LIME1 CREM SATB2 SLC50A1 JAZF1 CCND3 HSPE1-MOB4 PARK7 RNFT1 POFUT1 FAM171B OR5B21 CCNY IL7R POP7 TNP2 DUSP16 NUPR1 LY75-CD302 HOXA11 TEF SLC30A7 FUBP1 CCDC88B SLC12A5 DNAJC4 GPBAR1 MMP24 ADCY3 KIF3B FCAR SLCO4C1 STAT4 FKBP2 ATP1B1 EHMT2 CD74 CYP21A2 MYOZ3 CD40 UBE2J2 TGFBR3 RSPO3 KIR3DL2 GRB7 KBTBD7 FOSL1 ZMAT5 TRAPPC3L PRRT1 ATG16L1 GLMN TCOF1 CXCR2 NKX2-3 C4B FKBPL PTPRC RNF186 OTUD3 WHR1 TMBIM1 LST1 IL2 LY6G5B RGS14 FAM53B DCTN4 CHP1 TNFRSF9 DNAJC27 BLZF1 AIF1 KSR1 CD6 EGFL8 VWA7 NAGLU GPR18 SLC9A3 PNKD POMC CRTC3 TRAF3IP2 NPIPB6 PTGIR INAVA HSPA1L C4A HLA-DQA2 RASGRP1 BANK1 CTSW SELE DNMT3B POU5F1 DNMT3A HLA-C OIP5 MLNR TAS1R3 ADAM30 CISD1 ATP6V1G2 CCR1 OSMR GNG8 CCDC8 ITGAL HORMAD2 PHACTR2 SLC39A8 PLAGL2 GSDMA CACNA1S ZGPAT DAP ITGB8 C1orf146 NME7 DPM3 BRDT CAMK2A FNDC3A BTBD8 HSPA1A UBLCP1 BAG6 LTBR APOM PPP1R14B TET2 CLN3 ERAP2 IL21 LY6G5C FIRRM GIPC2 GPANK1 C2 NDST2 SUFU CEP72 TUFM EFEMP2 CCDC122 KPNA7 EXD1 CIT SELL IFIH1 PRM3 ACTR1A LTB TTLL8 IRF1 PLCG2 NUDT22 FOXP1 MUC19 CFB EEF1AKMT2 PNMA8A MICA BOLL THADA ZFP90 VMP1 ZNF513 ZBTB46 DNAJB7 NELFE DOCK7 PRDX5 NUSAP1 ZNF365 CD226 IL2RA ITGAV IL10 TNFRSF14 STK11 SNX17 NOL4L TLR4 IL27 EXTL2 PLCL1 TMEM258 ERRFI1 HHEX ST13 DPH5 FNDC4 SCAMP3 NEXN CCL11 TNF ANKRD55 MST1 SLC22A23 ZSWIM8 GCKR RORC L3MBTL2 PPBP LTA RNF5 KRTCAP2 ZFP36L1 SOCS1 SLC39A11 ELF1 PTPN22 HOXA1 GIGYF1 ABRAXAS2 MARS2 TMEM116 AURKAIP1 CCL7 PPT2 TM9SF4 TNXB ANGPTL3 IL18RAP C17orf67 NFKBIZ OR5B2 HOXA5 KDELR2 TNFRSF6B CCHCR1 ATXN2 RFT1 INO80 DDX39B SERINC3 UTS2 EPO CAPSL ACTL6B NDST1 HLA-DQA1 ABHD16A SLC6A7 CRB1 CATSPERZ PRKAB1 EFR3B KIR3DL1 INTS11 NCR3 PRM2 CAMTA1 TOM1
Column: NIHMS1620226-supplement-1620226_Sup_Tab_1-4.xlsx-Table_S1_-_IBD_GWAS-Table_S1_IBD_GWAS_genes_used_in_the_SVM_approach
Caption: 619 candidate genes based on proximity and linkage disequilibrium to the marker SNPs 9, (**Table S1**)

Paper: PMC7657953
